Paper: PMC11265536
Gene lists read by software from the paper's tables and supplementary files (Rummagene). Names were converted to human gene symbols, whatever the organism studied; row order is not kept.

Column: NIHMS2000737-supplement-1.pdf-3-Unnamed_8
Genes (7): CBY2 LRCH1 LCP1 HTR2A ESD CPB2 ZC3H13

Column: NIHMS2000737-supplement-1.pdf-8-GPX2
Genes (5): KRT20 KRT7 KRT18 KRT19 KRT8

Column: NIHMS2000737-supplement-1.pdf-12-CD44
Genes (42): NEFL CAMTA1 APC2 GDAP1 KIF5A KRT6C KRT16 PEG10 AURKB SOX4 STX1A CDC25A KRT6B INSM1 GAP43 SYP KRT5 KCNH2 HCN2 BRSK1 CDH3 E2F2 CHGA KCNH3 KRT14 APLP1 STMN1 MAPK1 TUBB3 E2F1 MAP2 PTCH1 GNG4 KRT1 EZH2 KCNJ6 KIF1A ISL1 KRT6A RND2 TUBB2B PLEKHG4B

Column: NIHMS2000737-supplement-1.pdf-23-RBM38
Genes (9): FANCA MLLT11 PRDX6 TUBB4A POP1 GPRIN1 ODC1 CDK5R1 MGAT5B
